Paper: PMC9214593
Gene lists read by software from the paper's tables and supplementary files (Rummagene). Names were converted to human gene symbols, whatever the organism studied; row order is not kept.

Column: etm-24-01-11408.nxml--Protein
Caption: the Primer Premier 5 software (PREMIER) and used in the study are listed in **Table I**  Primers used in the present studyE-cadherinZO-1α-SMAFibronectinLIN7CMRPS33PAGR1TSPAN8NABP1SPIN1AZI2NOA1TXNRD1GAPDHmiR-124miR-23bmiR-221U6
Genes (11): AZI2, GAPDH, LIN7C, MRPS33, NABP1, NOA1, PAGR1, SPIN1, TJP1, TSPAN8, TXNRD1
